Source: Rummagene, which extracts columns of genes from supplementary tables. Genes are given as human symbols even where the study used another organism, and not in the table's order.

Genes (8): NOP2 NSUN2 TRDMT1 NSUN5 NSUN6 NSUN4 NSUN3 NSUN7
Column: genes-10-00102.nxml--Methyl-_transferase
Caption: mechanisms (reviewed in [2]). However, 5-methylcytosine is also present in diverse RNA species (m5C; **Table 1**)  Overview of human m5C methyltransferases and their RNA targets. Abbreviations: ribosomal RNA – rRNA, transfer RNA – tRNA, mitochondrial – mt, enhancer RNA – eRNANSUN1NSUN2tRNAAla(AGC/CGC/UGC)/His(GUG)/Ile(AAU)/Leu(CAA/AAG/CAG/UAA/UAG)/Lys(CUU)/ Met(CAU)/Ser(AGA/CGA/GCU/UGA)/Thr(CGT/UGU)/Tyr(GUA)tRNAAsp(GUC)/Gln(CUG/UUG)/Lys(UUU)/Phe(GAA)/Thr(AGU)/Val(AAC/CAC/UAC)tRNAGlu(CUC/UUC)/Gly(CCC/GCC/UCC)/Pro(AGG/CGG/UGG)vtRNA1.1vtRNA1.2vtRNA1.3mRNANSUN3NSUN4NSUN5NSUN6NSUN7DNMT2

Paper: PMC6409601
